Paper: PMC11611269 (part 4 of 4)
Source: Rummagene, which extracts columns of genes from supplementary tables. Genes are given as human symbols even where the study used another organism, and not in the table's order.

Column: pcbi.1012565.s001.xlsx-S1H_Knowledge-guided_emQTL-Unnamed_1
Genes (706): AAAS, AATF, ABL1, ACTB, ACTR2, ACTR3, ACVR1, ADAM17, ADARB1, AFAP1L2, AHCTF1, AHR, AKAP8, AKT1, ALOX15B, ANAPC15, ANAPC16, ANAPC2, ANK3, ANKLE2, ANKRD17, ANLN, ANXA1, ANXA11, APAF1, APBB2, APPL2, ARAP1, ARHGEF10, ARID3A, ARL2, ARL3, ATF2, ATF5, ATP2B4, ATR, AXIN2, BAG6, BAK1, BANP, BCL2L11, BCL6, BECN1, BIN3, BIRC5, BLM, BMP4, BOD1, BRD4, BRD7, BRINP2, BRSK1, BRSK2, BTC, BTG2, BTN2A2, BUB1B, BUB3, C10orf90, C14orf39, C2CD3, C6orf89, CAB39, CACUL1, CALM1, CALM2, CALM3, CAMK2A, CAMK2N1, CAPN3, CASP3, CAV2, CBX3, CCDC124, CCDC69, CCDC8, CCL2, CCNA1, CCND1, CCND2, CCND3, CCNE2, CCNG1, CCNG2, CCNI, CCNK, CCNL1, CCNL2, CCNT1, CCNT2, CCNY, CCNYL1, CDC14A, CDC14C, CDC16, CDC27, CDC34, CDC37, CDC42, CDC5L, CDC6, CDC73, CDCA2, CDCA5, CDH13, CDK10, CDK11A, CDK11B, CDK12, CDK13, CDK14, CDK15, CDK17, CDK18, CDK2, CDK2AP1, CDK2AP2, CDK5RAP1, CDK6, CDKL3, CDKN1A, CDKN1C, CDT1, CENPA, CENPF, CENPV, CEP120, CEP131, CEP41, CEP55, CEP57, CEP68, CEP72, CETN1, CGREF1, CHAF1A, CHAMP1, CHMP1B, CHMP6, CHTF18, CINP, CITED2, CKAP2, CKAP5, CLASP1, CLIC1, CLIP1, CNOT11, CNOT12, CNOT6, CNOT6L, CNTD1, CREBL2, CRLF3, CROCC, CRY1, CSNK1A1, CSNK2A1, CTBP1, CTC1, CTDSPL, CUL3, CUL7, CYLD, CYP26B1, DAZL, DBF4, DCTN2, DCUN1D3, DDB1, DDIT3, DDX4, DIRAS3, DLG1, DMC1, DMRT1, DNMT3A, DOT1L, DPEP3, DSCC1, DSN1, DTL, DUSP1, DYNC1H1, DYNLT1, DYRK3, E2F2, E2F3, E2F4, E4F1, ECD, ECT2, EDN1, EED, EFHC1, EGFR, EHMT1, EID1, EIF2AK4, EIF4EBP1, EIF4G1, EML1, EML4, ENSA, EPB41, EPC1, ERCC1, ERCC3, ERH, ESCO2, ESRRB, ETAA1, EVI5, EZR, FAM107A, FBXL12, FBXL15, FBXL18, FBXL22, FBXL3, FBXL7, FBXO31, FBXO4, FBXO5, FBXW11, FBXW5, FBXW7, FEM1B, FEN1, FES, FGF10, FGF8, FGFR1, FGFR2, FIGN, FIGNL1, FLCN, FOXA1, FOXC1, FOXE3, FOXG1, FOXN3, FSD1, FYRD1, FZD3, FZD9, FZR1, GADD45A, GADD45B, GADD45G, GAK, GAS2, GAS6, GATA3, GEN1, GFI1, GIGYF2, GLI1, GMNC, GNAI1, GNAI3, GOLGA2, GPER1, GPNMB, GPR132, GPR3, GPSM2, GRK5, GSPT1, GTPBP4, HAUS3, HAUS6, HAUS8, HBP1, HECA, HEPACAM, HES1, HEXIM1, HGF, HINFP, HIPK2, HIRA, HMG20B, HMGA2, HNRNPU, HORMAD1, HORMAD2, HPGD, HRAS, HSP90AA1, HSP90AB1, HUS1, HUS1B, HYAL1, ID2, ID3, ID4, IK, IL10, IL12A, IL12B, IL1A, IL1B, INHBA, INO80, INSM2, INSR, IQGAP1, IRF6, ITGB1, ITGB3BP, JMY, JUN, JUND, KAT2A, KATNB1, KDM8, KHDRBS1, KIF11, KIF13A, KIF14, KIF18A, KIF23, KIF2C, KIF3B, KLF11, KLHDC3, KMT2E, KNSTRN, KNTC1, KRT18, LAMTOR1, LAMTOR5, LATS2, LEP, LFNG, LIF, LIN37, LIN9, LLGL2, LPIN1, M1AP, MAD1L1, MAD2L1BP, MAEA, MAP10, MAP3K8, MAPK13, MAPK14, MAPRE1, MAPRE3, MARK4, MASTL, MAU2, MAX, MCM2, MCM3, MCM6, MCM8, MCMBP, MCPH1, MDC1, MDM4, MECOM, MED1, MED25, MEI1, MEIKIN, MELK, MGA, MIF, MISP, MKI67, MLH3, MLXIPL, MNAT1, MND1, MOK, MRPL41, MSH2, MSH6, MSX1, MTA3, MTOR, MUC1, MYB, MYBBP1A, MYBL1, MYC, MYH10, MYO16, MYO19, MYOCD, MYOG, NACC2, NANOS2, NCAPD2, NCAPG2, NCAPH, NCOR1, NDC1, NDE1, NDEL1, NEDD1, NEDD9, NEK10, NEK2, NEK3, NEK4, NEK6, NEK7, NEK9, NFE2L1, NIN, NIPBL, NKX3-1, NOLC1, NOTCH1, NOX5, NPM1, NPR2, NR2E1, NR2F2, NR3C1, NSL1, NTMT1, NUBP1, NUDC, NUDT15, NUMA1, NUP62, P3H4, PAK4, PARD3, PARD3B, PARD6A, PAXIP1, PBRM1, PBX1, PCBP4, PCNT, PDE3A, PDS5A, PDXP, PEA15, PGGT1B, PHACTR4, PHC1, PHF23, PHOX2B, PIDD1, PIM1, PIWIL1, PKD2, PKHD1, PKN2, PKP4, PLAGL1, PLD6, PLK1, PLK2, PLK3, PLK5, PML, PNPT1, POC1A, POGZ, POLA2, POLD1, POLD3, POLD4, POLE, PPM1A, PPME1, PPP1CA, PPP1CB, PPP1CC, PPP1R12B, PPP1R13B, PPP1R9B, PPP2CA, PPP2R2A, PPP2R2C, PPP2R2D, PPP5C, PPP6C, PRDM11, PRDM7, PRIM2, PRKAA1, PRKAA2, PRKAG3, PRKCA, PRKCB, PRKCD, PRKCE, PROX1, PSMA4, PSMA6, PSMB1, PSMB10, PSMB4, PSMC3IP, PSMC6, PSMD12, PSMD13, PSMD2, PSMD6, PSMD9, PSME4, PSMG2, PSRC1, PTCH1, PTEN, PTPN6, PTPRC, PTTG2, RAB11FIP3, RAB11FIP4, RACGAP1, RAD50, RAD51, RAD51B, RAD51C, RAD54B, RAD9A, RALA, RANBP1, RARA, RB1, RBM14, RCC2, RDX, REC8, REEP3, RFC2, RFC3, RGCC, RHEB, RHOB, RHOU, RING1, RINT1, RIPK1, RMI2, RNASEH2B, RNF167, RNF2, RNF212, RNF4, RNF8, RPA1, RPA3, RPL24, RPS27L, RPS6KA1, RPS6KA2, RPS6KB1, RPTOR, RRAGA, RRAGC, RRM2, RSPH1, RUNX3, RUVBL1, RYBP, SAC3D1, SAXO6, SENP2, SENP5, SETD2, SFI1, SFN, SFRP1, SGSM3, SIAH1, SIK1, SIRT2, SKA2, SKP1, SLC25A33, SLC26A8, SLC38A9, SMAD3, SMARCD3, SMIM22, SMOC2, SND1, SNX18, SNX9, SOX2, SOX4, SOX9, SPAG8, SPC24, SPHK1, SPRY2, SRC, SRPK2, SRSF5, SSTR5, STAG1, STAG3, STAT3, STAT5B, STK11, STK33, STRADB, STXBP4, SUGT1, SUN1, SVIL, SYF2, TACC1, TACC3, TAF2, TAL1, TAOK1, TAOK3, TBX3, TCF7L2, TDRKH, TERT, TEX14, TFDP2, TGFA, TGFB2, THBS1, TIMP2, TLK1, TMEM8B, TNKS, TOM1L1, TOM1L2, TOP2A, TOP3A, TOP6BL, TOPBP1, TP53INP1, TPD52L1, TPRA1, TRIM35, TRIM37, TRIM71, TRIOBP, TRIP13, TSC2, TTC19, TTC28, TTLL12, TUBA4B, TUBAL3, TUBB2B, TUBB3, TUBD1, TUBE1, TUBG2, TUBGCP5, TUBGCP6, UBE2B, UBE2I, UBE2S, UBR2, UHMK1, UHRF1, UHRF2, UIMC1, USP28, USP3, USP39, USP44, USP8, UTP14C, UVRAG, VASH1, VRK1, WDHD1, WDR76, WEE1, WNT4, WNT5A, WNT9A, WRAP73, WTAP, XPC, XRCC3, YTHDF2, YWHAE, YY1AP1, ZBTB17, ZBTB49, ZC3HC1, ZFHX3, ZFP36L1, ZFP36L2, ZFP42, ZFYVE19, ZMPSTE24, ZMYND11, ZNF16, ZNF318, ZNF385A, ZNF503, ZNF703, ZPR1, ZW10

Column: pcbi.1012565.s001.xlsx-S1H_Knowledge-guided_emQTL-Unnamed_46
Genes (745): AAAS, AACS, AADAT, AARS2, AASS, ABAT, ABCC10, ABCC2, ABCD4, ABCG1, ABCG2, ABHD10, ABHD2, ABHD3, ACACB, ACAD8, ACAD9, ACADM, ACADS, ACER1, ACER3, ACMSD, ACO1, ACOT1, ACOT11, ACOT7, ACOX1, ACOX2, ACOX3, ACOXL, ACP5, ACSBG1, ACSBG2, ACSF3, ACSL1, ACSL5, ACSL6, ACSM3, ACSM6, ACSS1, ACTN3, ADA, ADCY2, ADCY3, ADCY5, ADCY9, ADH1B, ADH4, ADH7, ADHFE1, ADI1, ADIPOR1, ADIPOR2, ADK, ADM, ADPRM, ADTRP, AFMID, AGK, AGPS, AGXT2, AHCYL1, AHCYL2, AIG1, AK2, AK4, AK5, AKR1B1, AKR1B10, AKR1B15, AKR7A2, AKT1, ALDH18A1, ALDH1A1, ALDH1A2, ALDH1A3, ALDH1B1, ALDH2, ALDH3A2, ALDH3B2, ALDH4A1, ALDH5A1, ALDH8A1, ALOX15B, ALOX5, AMACR, AMD1, AMN, AMPD1, AMPD2, AMPD3, AMT, ANXA1, AOAH, APIP, APOA1, APOA2, APOA4, APOA5, APOC3, APPL2, APRT, ARG1, ARNT, AS3MT, ASAH2B, ASL, ASPG, ASPNAT, ASRGL1, ASS1, ATCAY, ATP2B4, AUH, AVPR1B, AZIN2, BCAT2, BCKDHB, BCO2, BDH1, BMP6, BNIP2, BPGM, BRAT1, BSG, C1QTNF3, CA12, CA14, CA5A, CA8, CACNA1H, CAD, CALM1, CARD11, CARNS1, CAT, CAV1, CBFA2T3, CD244, CD74, CDADC1, CEACAM1, CETP, CH25H, CHKA, CHST15, CKB, CKM, CLN6, CLN8, CMPK2, CNP, COQ10B, COQ4, COQ7, COQ9, COX11, CPA1, CPT1A, CPT1C, CRABP1, CRABP2, CRAT, CREM, CRTC2, CRY1, CRYL1, CSAD, CSGALNACT1, CTNS, CTPS1, CUBN, CYB5A, CYP11A1, CYP17A1, CYP1A1, CYP1B1, CYP26B1, CYP27A1, CYP27B1, CYP2A6, CYP2A7, CYP2F1, CYP2J2, CYP2S1, CYP2W1, CYP3A4, CYP3A5, CYP3A7, CYP46A1, CYP4F12, CYP4F22, CYP4F8, D2HGDH, DAGLA, DCAKD, DDAH1, DDAH2, DDB1, DDC, DDIT4, DEGS2, DGAT1, DGAT2, DGKQ, DHCR24, DHCR7, DHDDS, DHODH, DHRS3, DIP2A, DKK3, DLD, DLG1, DLST, DNAJC30, DNPH1, DPAGT1, DPEP1, DPEP2, DPM1, DPYS, DTYMK, DYRK2, EARS2, ECI2, EDN1, EEF1E1, ELOVL2, ELOVL3, ELOVL5, ENO1, ENO3, ENOPH1, ENOSF1, ENPP1, ENPP3, ENTPD1, ENTPD4, ENTPD6, ENTPD7, EPHA2, EPHX2, EPHX3, ERH, ERLIN2, ESD, ESRRB, EXTL2, FA2H, FADS1, FADS2, FAM3C, FARS2, FARSB, FBP1, FDFT1, FDX1, FDXR, FGF1, FGF19, FGGY, FHIT, FLAD1, FLCN, FOLR1, FOXA2, FOXK1, FUCA1, FUT2, FUT4, FUT5, FUT6, FUT7, FUT8, GAA, GADL1, GAL3ST3, GALK1, GALK2, GALM, GALT, GATB, GATM, GBA1, GBA2, GCAT, GCH1, GCKR, GCLM, GDPD1, GDPGP1, GFI1, GFPT1, GGPS1, GGT5, GGT6, GHR, GHRL, GIMAP7, GLDC, GLRX, GLYATL1, GLYCTK, GMDS, GMPR, GNAI3, GNMT, GNPDA1, GNPNAT1, GOT1, GPAM, GPER1, GPI, GPT2, GPX4, GSS, GSTM1, GSTM2, GSTO1, GUCA1A, GUCA1B, GUCA2A, GUCA2B, GUCY1A2, GUCY2D, H6PD, HAAO, HACL1, HADHA, HADHB, HDAC4, HECTD4, HIF1A, HINT1, HK2, HK3, HMGB1, HMGCL, HPD, HPGD, HRH1, HSD17B1, HSD17B8, HTR2A, HYKK, IARS2, IDH3A, IDI1, IDO1, IGF2, IGFBP4, IL1B, IL4, IL4I1, INPP4A, INPP4B, INPP5B, INPP5D, INPP5E, INPP5K, INS, INSIG1, INSR, IP6K3, IPPK, IREB2, ISYNA1, ITPA, ITPK1, ITPKB, IVD, IYD, JMJD8, KAT2A, KBTBD2, KCNJ11, KDM1A, KDM3A, KHK, KIT, KPNB1, LARS2, LBR, LDHA, LDHD, LEPR, LIMA1, LIPC, LPCAT2, LPCAT3, LPGAT1, LPIN1, LPIN2, LPL, LTC4S, LYRM4, MACROD1, MAEA, MAN2A2, MAN2C1, MAPDA, MAPK1, MAPK14, MAPK3, MAPKAPK2, MAT1A, MAT2A, MBD4, MBTPS1, MCAT, MDH1, MDH1B, MDH2, ME3, MECR, MGLL, MGST2, MIDN, MIF, MINPP1, MIOX, MLXIPL, MOGAT2, MORC2, MOXD1, MPC2, MPO, MRS2, MSRA, MTCL2, MTHFD1L, MTHFD2, MTHFR, MTMR2, MTOR, MTR, MYOG, NADK, NADSYN1, NAMPT, NANS, NARS2, NCOR1, NCOR2, NDC1, NDUFAB1, NEIL2, NFE2L1, NFYA, NFYC, NHERF4, NME3, NME4, NME5, NME6, NMNAT1, NMNAT2, NMRAL1, NNMT, NOS1, NOS2, NPC1L1, NPC2, NPPA, NPPB, NPR2, NQO1, NR0B2, NR4A3, NR5A2, NT5C, NT5C1A, NT5C2, NT5C3A, NT5C3B, NT5M, NTHL1, NTSR1, NUDT1, NUDT13, NUDT14, NUDT15, NUDT2, NUDT3, NUDT4, NUDT5, NUP153, NUP155, NUP160, NUP188, NUP205, NUP210, NUP50, NUP62, NUP85, NUP98, OARD1, OAS1, OAZ1, OAZ3, ODC1, OGDHL, OMA1, OPA1, OSBPL3, OSBPL5, OSBPL7, OSBPL9, OXCT1, OXCT2, OXSM, P2RY1, PAFAH1B1, PANK2, PANK3, PANK4, PARG, PARK7, PARP16, PARP9, PC, PCBD1, PCBD2, PCK1, PCSK9, PDE1A, PDE2A, PDE4A, PDE4B, PDE7B, PDE9A, PDHB, PDHX, PDK1, PDPR, PDSS1, PDXDC1, PDXK, PDXP, PEMT, PFKFB3, PFKP, PGAM1, PGD, PHLDA2, PHYKPL, PIAS4, PID1, PKLR, PLA2G15, PLA2G3, PLA2G4B, PLA2G4C, PLB1, PLCB2, PLCB3, PLCB4, PLCD1, PLCD3, PLCD4, PLCG2, PLCH1, PLCH2, PLIN5, PM20D1, PMM2, PMVK, PNKD, PNPLA3, PNPLA8, PNPO, POM121, POM121C, POMC, PPARA, PPARD, PPARG, PPARGC1A, PPCDC, PPIP5K1, PPM1K, PPP1CA, PPP1CB, PPP1R3B, PPP1R3C, PPP1R3G, PPT2, PPTC7, PRKAA1, PRKAA2, PRKAG2, PRKAG3, PRKCE, PROX1, PRPSAP1, PSEN1, PSMA4, PSMA6, PSMB1, PSMB10, PSMB3, PSMB4, PSMB8, PSMB9, PSMC1, PSMC3, PSMD13, PSMD2, PSMD3, PSMD6, PSMD9, PSME4, PTAFR, PTEN, PTGES, PTGIS, PTH1R, PTHLH, QDPR, QPRT, QRSL1, RAD50, RANBP2, RBKS, RCVRN, RDH13, RDH14, RETSAT, RHOQ, RLBP1, RNASEH2B, RNLS, RORA, RORC, RPIA, RRM2, RRM2B, RXRA, SARDH, SARS2, SC5D, SCARB1, SCARF1, SDHA, SDHB, SDSL, SGPP2, SHMT1, SIK1, SIRT4, SIRT5, SLC16A9, SLC22A11, SLC22A12, SLC23A1, SLC25A13, SLC25A15, SLC25A17, SLC25A19, SLC25A2, SLC25A21, SLC26A1, SLC27A3, SLC27A4, SLC2A9, SLC35B2, SLC35B3, SLC35B4, SLC35D1, SLC39A14, SLC39A8, SLC45A3, SLC5A3, SMPD1, SMUG1, SNAI1, SNCA, SNX17, SOAT2, SOD1, SORBS1, SOX9, SPHK1, SPR, SPTLC2, SRC, SREBF1, SREBF2, SRR, ST3GAL1, STARD3, STAT5A, STAT5B, SUCLG2, SULT1A3, SULT4A1, SYK, SYNJ2, TALDO1, TARS2, TBXAS1, TDG, TGFB1, TH, THEM4, THEM5, THTPA, TJP2, TK1, TK2, TKT, TLR2, TM7SF2, TMEM86B, TPST1, TRIB3, TSKU, TTC39B, TWIST1, TYMS, UAP1, UAP1L1, UBIAD1, UCK2, UGGT1, UGGT2, UGP2, UGT2B17, UGT2B28, UGT2B7, UMPS, UNG, UPP1, UPP2, USF1, VARS2, VKORC1L1, VLDLR, WDR5, WDTC1, WNT4, ZBTB20, ZBTB7A, ZMPSTE24

Column: pcbi.1012565.s001.xlsx-S1H_Knowledge-guided_emQTL-Unnamed_91
Genes (190): ABAT, ABCA3, ABCC4, ABHD2, ABLIM1, ACTN1, ADCY9, ADRM1, AKAP12, AKT1, ALDH1A3, ALDH3B1, AMFR, ANKH, AREG, ARID5B, ARL3, ASB13, B4GALT1, BCL11B, BHLHE40, BMPR1B, CA12, CAMKK2, CANT1, CBFA2T3, CCND1, CCND3, CD44, CDK6, CELSR1, CELSR2, CENPN, CHPT1, CISH, CLDN7, CXCL12, CYP26B1, DEPTOR, DHCR24, DHCR7, DHRS2, DHRS3, DLC1, EEIG1, EGR3, ELF1, ELF3, ELK4, ELL2, ELOVL2, ELOVL5, ESRP2, FADS1, FDFT1, FHL2, FKBP4, FKBP5, FLNB, FOS, FOXC1, GAB2, GFRA1, GNAI3, GPD1L, GREB1, HERC3, HES1, HPGD, HSD17B14, IDI1, IGFBP4, IL6ST, INHBB, INPP4B, INSIG1, IQGAP2, ISG20L2, ITPK1, KAZN, KCNK5, KDM4B, KLF4, KLK2, KRT15, KRT18, KRT19, KRT8, LAD1, LIFR, LMAN1, LRIG1, MAF, MAK, MAP7, MAPT, MED13L, MED24, MERTK, MICB, MPPED2, MSMB, MUC1, MYB, MYBBP1A, MYBL1, MYC, MYOF, NADSYN1, NAV2, NBL1, NCOA4, NCOR2, NGLY1, NHERF1, NKX3-1, NXT1, OLFM1, OLFML3, PA2G4, PDLIM3, PDLIM5, PDZK1, PGR, PIAS1, PMAIP1, PMEPA1, PODXL, PPIF, PRSS23, PTGES, PTK2B, RAB17, RAB4A, RAPGEFL1, RARA, RASGRP1, REEP1, RET, RHOBTB3, RHOD, RPS6KA2, SCARB1, SCNN1A, SEC14L2, SFN, SGK1, SH3BP5, SLC16A1, SLC1A4, SLC22A5, SLC24A3, SLC26A2, SLC2A1, SLC37A1, SLC38A2, SLC7A5, SORD, SPCS3, SPDEF, SRF, SRP19, STC2, STEAP4, STK39, SVIL, SYNGR1, TFAP2C, TFF3, THSD4, TIAM1, TIPARP, TJP3, TMEM50A, TPBG, TPD52L1, TSC22D1, TSKU, TTC39A, TUBB2B, UAP1, UBE2I, UGCG, VAPA, WFS1, WWC1, XRCC5, XRCC6, ZBTB10, ZMIZ1
